Paper: PMC2683937
Gene lists read by software from the paper's tables and supplementary files (Rummagene). Names were converted to human gene symbols, whatever the organism studied; row order is not kept.

Column: main.nxml--CCN_Family_member
Caption: assigned multiple names; however, in this review we will use the official nomenclature [2] (**Table 1**)  Nomenclature of the CCN family of proteinsaCCN1CCN2CCN3CCN4CCN5CCN6
Genes (6): CCN1, CCN2, CCN3, CCN4, CCN5, CCN6
